Paper: PMC10728082
Source: Rummagene, which extracts columns of genes from supplementary tables. Genes are given as human symbols even where the study used another organism, and not in the table's order.

Column: 41598_2023_49887_MOESM23_ESM.docx-0-Genes
Caption: and 333 upregulated in non-responders and responders, respectively, including the immune markers ICAM1, MEF2C, P2RX**5**  Supplementary Table 5
Genes (5): ZBTB16 P2RX5 MEF2C HPGD ICAM1

Column: 41598_2023_49887_MOESM17_ESM.xlsx-Top_600_genes-Top_600_genes_differentially_expressed
Caption: Supplementary Information 2
Genes (595): FNDC10 DEPDC5 SHB KAZALD1 IL18R1 LGMN JUN BTBD2 DEFB4A WWC3 CBFB FRZB TTN MDFI GPT2 GSDMD CDC40 AP5Z1 POP1 AKT3 DPY19L4 MTO1 SBNO2 RABEP1 THUMPD3 ABHD17A TMEM200C SNRPA ANKS3 CACNA1G CSRP1 CCNP GPS1 CAPG CACNA2D1 SMCHD1 KLHDC4 RTL6 TET1 FZD5 ITM2A FGF7 TRAPPC3 SERBP1 BMPR1B CREB5 ZNF146 SLC25A40 PRDM2 EFCAB13 FUZ CHFR SPEF2 CNKSR3 KLHL29 COL4A4 ZNF304 SMCO2 NEK10 ACTL10 PTGS1 FBXO10 ATP6V1C1 SH2D5 MAPK12 ESR1 UBE2S AAAS CRTC2 NACC2 HMGB1 RFNG NR4A2 PLEKHJ1 LAMTOR5 VDAC2 PNPLA6 SUPT20H TNFRSF11B UBALD2 SNX25 SPG11 CD58 NOCT S100A10 MAPKAPK5 PIAS1 NFKB1 KDM2B YTHDC1 HELQ LGALS9C ZNF383 SEC23B SNCA ZSWIM4 NINJ1 TLCD4 UBXN2B SEL1L3 ARFIP2 PAK5 BCAS4 ADAMTS7 FAM241A SRCAP MBOAT7 SSBP3 DNM2 RGS5 GULP1 TRMT9B SPRY1 PARD3 ZNF138 HEXA HNRNPA1 REXO1 FOXO1 S100A11 COL4A3 EPOR CITED4 EYA4 PRPF38A NEXN TMCC2 CARHSP1 PUDP TCEA2 COQ8A MRPL23 PQBP1 MAFA CGAS ICAM1 SVIL PPP1R3E SCFD2 ANXA5 PPFIA3 BTAF1 DHX16 RAP1GAP2 RIC8B BSG POLD1 XIRP2 RHOD TMEM160 KANSL2 HOOK1 NTAN1 ANKRD13D EDNRB CSPP1 SNAP25 ATP12A SYNC KCNIP3 LPIN2 DHFR C10orf71 ENDOG CDS2 EXOC6 ATOH8 TRAPPC1 FAM120AOS HERC6 TAGLN2 LCMT2 NIPSNAP3A CHMP4B TRUB2 EEF1AKMT3 MISP PPP2CB MEF2C DEPTOR PPP1R9B TRA2A L3MBTL3 TMEM106C ADAMTS1 HACD2 TFR2 THAP6 DENND2B CPOX GTF2H2C RASSF7 SERP1 PKN3 MZT2A MYH1 CCDC146 SPARCL1 MPP7 MRNIP GPS2 IFITM3 E2F5 RBM34 CCDC77 ADGRB2 CLDN12 RRAS CCSER2 ARSL RETREG1 CPA3 PABIR3 ZBTB35 TSPAN7 DENND6B ZNF771 ACADSB CCDC120 SRC CYSTM1 GUK1 ZMYND11 APPL1 STAP2 CELF4 CEBPZ SERPINA1 DDHD1 OXNAD1 KCND3 TBC1D4 PRAME ARHGAP12 LONRF3 MYOF EEF1E1 ZNF616 FBXO31 NEDD9 CLCN6 KHDC1 SAP30 SYT6 FAM174A MARK1 ALG11 ARMH4 USP14 ENTPD6 KIF22 PIAS4 TRIM3 PRSS36 COMMD10 ST6GAL2 NFKB2 ZNF831 WIPF3 HMX1 KBTBD7 ITGA3 PDE4D ANK2 PNPLA7 ZNF669 TIGD6 DNM3 MMP14 RAP1B TERF2IP MOB3A NRSN2 YY2 COPA LTK ZFYVE28 ZNF441 ZNF649 SELENOP ZNF350 MRPL28 C19orf25 ZNF626 TNRC18 PDHB ANKRD52 CD276 DYNLL1 KHDRBS3 AP2S1 B3GAT3 ZSCAN30 CRBN PPIL3 TOR1A SNRPF MGA SS18L1 NPHP1 ZNF174 FOXN2 GCH1 STARD3 BTBD3 BAK1 RDX SLC45A3 GSS ANGPTL1 LILRB5 SREBF1 CAVIN2 NFRKB ADAT1 PDE11A PRELID3B NUP42 NAXD CMYA5 PDLIM4 ZNF264 KLF9 C3orf18 SIRT6 LDLRAD3 TFE3 RTL8C DTL UQCRFS1 HOXD10 SLC35H1 TUBE1 RFK NEU3 SHKBP1 RAB36 ZMYM3 GMPR CAV2 FOXP4 CUL2 LTBR ST3GAL1 C19orf53 SLC7A4 PLEK2 ZNF573 LRRC2 HSPB8 ANK3 SIRAL1 RFWD3 FRY BICC1 PREB PDSS2 ZNF805 BCL2L1 ANKRD29 PLGRKT TENM1 BRAT1 ZDHHC3 LMTK2 LDB3 GAS2L1 ARV1 OSBPL9 KCNMA1 ZNF331 IKZF5 ZNF485 FRS2 CSDE1 MR1 PLD3 LIN7B HEY2 SELENOI SLC12A4 KTN1 AK5 ZNF114 IDH3G CADPS2 AMOT ABCA6 TSHZ2 KDM5C GARRE1 SMIM20 CIB1 MRPS25 MED21 PIGB ZRANB3 PGCKA1 VTI1B ARFGAP1 CLCN5 TRIM59 ZNF75A ELMOD3 EIF2AK3 MTARC2 PER2 TMEM47 SAMD14 LEO1 HS3ST2 MAP6 DNAJC17 NDUFC2 DNAJC27 PIERCE1 TBC1D1 AMY2B LONRF1 CDK5 PINK1 HSPBAP1 BCOR PALMD CASD1 HPGD LRMDA SEMA6D RRP1 CCDC69 SMTNL2 C4orf46 PLCE1 C15orf61 SRPK3 WASF1 DCAF5 PRPF3 IWS1 TRABD2A HSD17B6 RALY MORN2 TBC1D14 LTA4H STXBP2 DESI1 SEC31B ZNRD2 PSMB1 NELFB OAS3 INF2 SLC67A1 STING1 OGFR RFFL CNP AMH HSD17B1 IQGAP3 ZBTB16 CAAP1 ASCC3 GOSR2 PLXNB2 LTV1 RNF43 VLDLR TMTC1 LRFN1 PANK4 IFT172 RIC8A DPP4 S100A1 VMO1 TLN2 LRRC41 MYPN SPRED1 TGFB1 SYT8 ABT1 DYRK1B MB GPR158 CSK PLPP3 TRAF2 DEPDC4 ERCC5 IRAK4 FBRS NUDT6 HIP1R E2F1 MALT1 TMEM178B HAPLN3 IRX5 MISFA SLC44A2 PEX16 IL6R FZD2 TRIM44 IGSF9 GPX1 PAPSS1 UGGT2 PAK3 PCM1 DYNLRB1 GPR160 STEAP4 PLCL2 TRIM9 WDR45 TMEM102 P2RX5 DIPK2A LIPE HLF GNL3 SUGT1 TMED2 PRKRIP1 GNAL SYT1 EPM2A GSTM2 FANCG SDK1 PUS3 MED4 MSANTD2 CCAR2 ARL6IP5 ZER1 ZIC5 FAM13C KLF6 ADISSP CHST10 EPC2 PGAM2 SESN3 SMARCD1 ITGA7 N4BP3 CASKIN2 ASCC2 GRN FLNA CEL CLIC6 NEB RGMA SETBP1 PRKCD R3HDM4 SNX30 TMOD1 TRNT1 HSPE1 CDC42BPB CREM SDC4 IMPA1 ZNF385A EGLN1 SF3A2 RAB9B METTL27 FANCC PGAP1 TPP1 SLC9A7 ZNF556 MYOM1 VGLL4 TOM1L1 PLAU EBAG9 VAMP4 ZFAT PDE9A MED7 DNAJB12 TMEM179B ZC3H12B RNASEH2A GMNN ATP6V1B2
